Gene lists read by software from the paper's tables and supplementary files (Rummagene). Names were converted to human gene symbols, whatever the organism studied; row order is not kept.

Genes (14): ARNT, ATF6, EGR1, HNF4A, JUNB, MAX, NFATC2, NFIC, NFYA, POU2F1, RELA, RFX1, SP1, YY1
Column: BMRI2013-703849.nxml--Unnamed_0
Caption: (b) TF-miRNA interaction scoresmiR-93TFAP2ASOX9GATA3MZF1SP1POU2F1EGR1CEBPANFYARUNX1STAT1E2F1MYCmiR-298JUNB

Genes (16): BACH1, CREB1, EGR1, EGR2, ELK1, FOS, MEF2A, NFIC, POU2F1, POU3F2, RELA, SRF, STAT1, STAT5A, TCF3, ZEB1
Column: BMRI2013-703849.nxml--Unnamed_2
Caption: (b) TF-miRNA interaction scoresmiR-93TFAP2ASOX9GATA3MZF1SP1POU2F1EGR1CEBPANFYARUNX1STAT1E2F1MYCmiR-298JUNB

Genes (16): BACH1, EGR1, FOS, FOXL1, HNF1A, MAX, MZF1, NFASC, NFATC2, POU2F1, RELA, SP1, SRY, TFAP2A, USF1, YY1
Column: BMRI2013-703849.nxml--Unnamed_4
Caption: (b) TF-miRNA interaction scoresmiR-93TFAP2ASOX9GATA3MZF1SP1POU2F1EGR1CEBPANFYARUNX1STAT1E2F1MYCmiR-298JUNB

Genes (14): CREB1, EGR1, FOXF2, GATA3, MZF1, NFIC, PAX5, PPARG, REST, RUNX1, SRF, SRY, TP53, ZBTB6
Column: BMRI2013-703849.nxml--Unnamed_6
Caption: (b) TF-miRNA interaction scoresmiR-93TFAP2ASOX9GATA3MZF1SP1POU2F1EGR1CEBPANFYARUNX1STAT1E2F1MYCmiR-298JUNB

Genes (12): CEBPA, E2F1, FOXC1, FOXI1, JUN, MZF1, NFYA, POU2F1, RORA, SRF, SRY, TCF3
Column: BMRI2013-703849.nxml--Unnamed_8
Caption: (b) TF-miRNA interaction scoresmiR-93TFAP2ASOX9GATA3MZF1SP1POU2F1EGR1CEBPANFYARUNX1STAT1E2F1MYCmiR-298JUNB

Genes (14): CEBPA, E2F1, EGR1, GATA3, JUNB, MYC, MZF1, NFYA, POU2F1, RUNX1, SOX9, SP1, STAT1, TFAP2A
Column: BMRI2013-703849.nxml--Unnamed_10
Caption: (b) TF-miRNA interaction scoresmiR-93TFAP2ASOX9GATA3MZF1SP1POU2F1EGR1CEBPANFYARUNX1STAT1E2F1MYCmiR-298JUNB

Paper: PMC3848080
